Gene lists read by software from the paper's tables and supplementary files (Rummagene). Names were converted to human gene symbols, whatever the organism studied; row order is not kept.

Genes (5): GAPDH, IL6, NQO1, CCL2, CXCL1
Column: 41598_2020_Article_74257.nxml--Rat_gene
Caption: time PCR reactions were carried out using iTaq Universal SYBR Green mix (Biorad) with **1**  Primer sequences and their gene accession numbers for real time PCR analysis are listedIL6IL-1BetaTNF-AlphaMCP1CXCL1Nrf2NQO1Fra-1GAPDH

Paper: PMC7567801
